Paper: PMC10326162
Source: Rummagene, which extracts columns of genes from supplementary tables. Genes are given as human symbols even where the study used another organism, and not in the table's order.

Column: Table_1.xlsx-Лист1-Supplementary_Table_1_List_of_genes_full_coding_sequence_splice_sites_in_the_customized_panels_for_target_NGS
Caption: NGS using a tumor predisposition syndrome target panel (Roche, USA) of genes listed in **Supplementary Table S1**  Click here for additional data file
Genes (928): FANCC IFIH1 RAB27A NFKBIA LCK CD40LG TRNT1 SC5D STIM1 GP1BB NSMCE3 REL RPS19 CHST14 KNG1 LAMA3 BLOC1S6 WDR44 AP3B1 IL2RA AK2 FAS HBG1 TFR2 SMAD3 PLAU PROC UGT1A1 PSTPIP1 SKIC3 SPINK5 UNG VIPAS39 SLC35A1 RPLP0 EPAS1 IL10RB HJV CSF2RB PLCG2 DNASE2 CDCA7 G6PC3 NLRP3 TNFRSF1A MPO PSENEN P2RX1 PROS1 NBAS GP9 IDH1 PLEKHM1 POLD3 ACD TOM1 MITF RPL35 NAF1 ADAR CD46 NCF2 EPG5 SRP54 RAF1 CP MMADHC PLG FERMT3 FANCF ABCG5 SHARPIN SPTB SERPIND1 APC PEPD F2R POT1 SLC39A8 U2AF1 ZCCHC8 POGLUT1 PCCA GSKIP RPS14 GIMAP6 KIF23 COQ2 TTC7A PIK3CA RFXANK ALPI CD81 F9 BRCA2 MOGS B2M RPL5 NUP214 ERCC5 VPS33B TF BPGM RC3H1 IL12B ACTN1 UMPS TBXAS1 SDHAF2 AGA CD59 DSG1 F13A1 WT1 SRSF2 IRF8 CALR GPI IFNAR1 POLA1 TMEM165 C8B PIEZO1 ANGPT1 SLC45A2 C8G IRF9 USP43 SLC39A4 EDAR UROS RPL9 HPS4 IFNGR2 C8A PTCH1 JAK1 NF2 PIGT USP18 BACH2 VPS33A IKZF1 ANO6 LCP2 SDHC RPS27A AICDA CFD NCF1 TMPRSS6 FYB1 CYBA XPA EFL1 PROZ MAX ARID5B KDM1A ITPKB GALE SOS2 ZRSR2 EED SLC35A2 P2RY12 STXBP3 ELN MRE11 RPL4 SERPINF2 TFRC MTHFD1 SDHD IL21 IFNGR1 TBX1 DGUOK ALDOA CYCS CDK4 DNMT3A KRIT1 SMARCAL1 TRIM22 CCBE1 CFTR PARP4 ACTB RELA MTRR BLNK TINF2 RHOH HFE RPS15 IFNG FCGR3B TET2 PRKAR1A ALAS2 SKIC2 PARN GFI1 SLC40A1 SLFN14 MPI MEFV DEF6 LIG1 CD48 FLCN PGK1 RAD51C TBX21 MMAA MSH2 CFP SMAD2 RNASEH2B SPRED1 IL6ST CLCN7 ERBIN TNFRSF13B BMPR2 MRTFA GP6 MYSM1 FGG DNASE1 WNT6 ZNF341 BCL11B LRP5 TMEM127 IRF3 IVNS1ABP BCOR ATRX CDIN1 SP1 YARS2 FLI1 GCLC NT5C3A NSD1 PSMB4 TSR2 WNT2B UBA1 PPP1CB RIT1 FANCE EDARADD TCIRG1 TEK CDAN1 RPS26 ORAI1 LZTR1 RRAS LCAT NOTCH3 ATM SLC11A2 SUFU GAR1 HBA1 SLCO2A1 GUCY2C HSPA1L DIS3L2 PTCH2 TAPBP DKC1 NHEJ1 RASGRP2 BTK ITGA2B TICAM1 RPL27 TLR7 TNFRSF4 CYBB PSMA3 LACC1 CBLIF C1QC TRPM7 MPL THBD MNX1 POLD2 GSR SLC46A1 DBF4 C7 NSUN2 ACP5 CARMIL2 IRF4 HBA2 CD8A CDH1 VWF OSTM1 BRIP1 SOS1 HPS6 FANCI HAX1 SERPINC1 COL2A1 ALG12 CD3D SAMD9L FANCM DBR1 RET MAD2L2 EPOR MET HSPA9 HELLS ARHGEF1 MTTP CFB F12 ELANE CD247 ITGA3 GSS SBDS JAK2 NHP2 CIB1 ANK1 SEC23B JAK3 ATR TLR8 RASA1 SLC4A1 ARPC1B RBCK1 NBN RPL26 GFI1B NCSTN PLAT PTPN2 STAT2 SERPINE1 SETD2 SPPL2A IL6R LRBA TAP1 STK11 F10 RFXAP PSMG2 EZH2 NOP10 EPB42 CD79A LPIN2 IL18BP SDHA IGF1R CDC73 RELB HAVCR2 BCL10 MAP2K1 RASGRP1 IL12RB2 LIG4 MAN2B1 DNAJC21 FANCG NBEA GALNT12 NFE2L2 IL17RA G6PC1 MSH6 BLOC1S3 RANBP2 TIMM50 MECOM CD19 SOCS1 AIRE HTRA1 LYN MCFD2 PRKCD IL10RA PALB2 SEC61A1 HABP2 HK1 EXT2 TREX1 FBXW7 LMAN1 SLC19A2 CD36 F13B HBD C3AR1 MTAP CYB5R3 STING1 TYRP1 MALT1 LMBRD1 ERCC3 FLT4 RAD21 DIAPH1 SH3KBP1 SPTA1 COPG1 ERCC2 WDR1 SARS2 PTEN SLC7A7 SMC1A IVD STAT3 SLC29A3 RPL19 BRCA1 MMACHC STXBP2 GLA DCLRE1C RPS7 FANCA TSPEAR FGB MLPH CYBC1 KIF1B NLRP12 RPA1 OTULIN DICER1 TUBB1 EP300 XRCC4 COL1A1 FOXP3 ALK ABCB7 NCOR2 SMPD1 SLC35C1 NLRP6 FANCB XRCC2 SPI1 RHBDF2 CHD7 C1R EPHB4 TPM4 CBLB CARD9 IRAK4 UROD RPL15 RRAS2 F2 WAS POLR3A LAMTOR2 CD40 CD79B RTEL1 ERCC6L2 CSF3R HPS1 ERCC4 SMARCA4 COPA TNFAIP3 F5 GNAS IFNAR2 KIT RAG2 TERT COL3A1 CDC42 PDGFRB RNF168 DDX41 RPS17 COPZ1 TGFB2 VEGFC BMPR1A CTSC MEN1 PGM3 MRAS CREBBP PIK3CG ATP7B PIGA MMAB NFKB2 IRF2BP2 GATA1 TNFRSF13C CDKN1B CYB5A RPL10A DHFR STAT1 TGFBR1 MLH1 TSC2 PCCB IL12RB1 RAC2 RAG1 AURKB CEBPE NRAS MCM4 PMM2 IL10 SBF2 SEMA3E COL7A1 C6 SNX10 TGFB3 MDM4 NF1 ATP6AP1 HBG2 OCA2 FCGR3A LAMB3 BAP1 PAX5 NOD2 MGAT2 STN1 CARD14 ITK SASH3 IKBKG NFIX RNASEH2A ITGB4 WIPF1 TRAF3IP2 TMC8 AMN EPCAM SLC37A4 POMP RPS15A EPHB2 XIAP ZBTB20 CBS IL17RC GYPA FOXN1 PNP CASP8 RPS24 CD28 SMARCB1 PRKDC SMAD9 ZBTB24 ABCD4 CAD ADA2 PHOX2B ADAM17 MAGT1 SLC25A38 ITPR3 RHOG ERCC1 IKZF5 PHF6 CFI WRAP53 TFPI NFKB1 FBN1 PIK3R1 TSC1 POLR3F MYO5A RAP1B UNC93B1 PIGM MSH3 DOCK2 RASA2 TYK2 SH2B3 VAV1 MYD88 DTNBP1 EPB41 MYOF MVK TRAF3 MTR XK NLRC4 RPL11 VPS13A EGLN1 PPOX RAD51 FTCD LAT REST SH2D1A RHAG EXTL3 COG6 C2 DNASE1L3 GATA2 RPS20 STAG2 CASP10 CDKN2A MPIG6B RPL13 CD83 AK1 C1QB SP110 CR2 CORO1A IL21R RECQL4 SLC19A1 ELP1 ADAMTS13 FADD KDM6A AP1S3 CXCR4 MMUT PSMB8 GBA1 PSMA5 IKBKB RPL36 RPS28 VPS45 MSN CTLA4 IL2RB PDGFRA XPC SUZ12 POLE PIK3CD C5 THPO RPL18 SDHB RIGI FGA RFX5 HRAS NOS2 POLE2 PFKM TP53 IGLL1 CIITA SERPING1 CLPB SRD5A3 SOX18 SH3BP2 ATP11C GLRX5 USB1 ZAP70 TOMM70 NFIL3 FERMT1 PTPRJ TAP2 POU2AF1 STK4 NCKAP1L STAT5B EIF6 MUTYH GGCX KDSR EDA IL11RA FCHO1 CEBPA FLT3 CTPS1 TNFRSF11A PTGS1 RORC ANKRD26 BCORL1 MYO5B IL17F SETBP1 CD3E BLM EXT1 MAP3K14 FASLG GINS1 ABCG8 LYST RBM8A SLC2A1 NDUFB11 CD55 POLH SMC3 TGFB1 C1S TNFSF13 GNAQ TCN2 TNFSF12 FLNA WRN SMAD4 FNIP1 B4GALT1 IDH2 TBK1 MAP2K2 SLC2A10 NPM1 EXO1 ASXL1 RPL35A SRP72 SERPINB1 CHEK2 TMC6 FH CFH CD70 TGFBR2 LAMC2 DNMT3B AP3D1 VHL PRF1 FANCL UNC13D RB1 PTPRC TPP1 PMS2 GP1BA SAMD9 RNASEH2C CD3G ITGB3 TCL1A AKT1 CARD11 A2ML1 ITGA2 HNF1A PSMC5 ENPP1 FIBP ENG TOP2B TNFSF11 STX11 DGKE HBB HYOU1 ISG15 PKLR RPL3 SLC30A10 HOXA11 RPS29 HRG TLR3 IL36RN HPS5 GDF2 FOXF1 VPS4A TPP2 TBXA2R LRRC8A ITCH COL1A2 GPC4 VMA22 COL5A1 OAS1 JAGN1 ACVRL1 KMT2D PRKACG KLF1 PSEN1 BUB1B CBL PROCR COL5A2 TPI1 MYH9 PSMB10 FAH IRF7 PTPN11 ADGRE2 PSMB9 KRAS DPAGT1 G6PD C3 PRDX1 RPSA UBE2T GYPC CSF2RA IL7R CD27 FAM111B ITGB2 IL1RN CUBN MS4A1 ADAMTS3 RPL34 CDKN1C KCNN4 ALAD POLD1 SHOC2 SERPINA10 DOCK8 ALG8 CA2 F8 PLVAP RPS27 SLX4 GBE1 GJC2 F11 HPS3 NBEAL2 VKORC1 RIPK1 ADA GNE F7 SMARCE1 ICOS CTC1 SF3B1 RNF31 FANCD2 BRAF CD80 PUS1 TCF3 GALNT14 EXOC3L2 TNFRSF9 ICOSLG RPL31 LMO1 KLKB1 PLA2G4A EGFR C9 DOCK11 HMOX1 IL2RG DDB2 EPO SAMHD1 SRC HAMP SRY RUNX1 PTCRA CTR9 NLRP1 NCF4 ETV6 POLR3C SLC39A7 FOXC2 C1QA FECH RPS10 SMARCD2 FAT4 GPC3 VPS13B KMT2A F2RL3

Column: Table_1.xlsx-Лист1-Unnamed_1
Caption: NGS using a tumor predisposition syndrome target panel (Roche, USA) of genes listed in **Supplementary Table S1**  Click here for additional data file
Genes (303): FIBP SLX4 AURKA NBN MAP2K2 MAP3K13 MAP3K1 EGFR NOTCH1 AURKB POLH FMR1 TSC1 SMARCC2 NOTCH3 RASA1 HNF1A SNCAIP RAD51D MDM2 RPS17 SMAD4 SBDS REST NTRK1 MYCL AMER1 MYOD1 MAX CCAR1 SMARCB1 RPL26 MYCN ERG RPS7 ERBB3 CDK6 KDM1A RAD51 ARID1A GNA11 FGFR3 ATP7B SMAD9 EXT2 A2ML1 OCA2 PTEN FBXW7 SMO RHBDF2 FANCC BRCA2 CDK4 ERCC4 RB1 MNX1 MSH6 ERCC5 BRIP1 BRD4 ROS1 AKT1 FANCG GBE1 TEK SOS1 PTPN1 FANCD2 ACD GATA1 IDH2 H3-3A KMT2A PTCH1 MAF FANCB TP53 CHD7 GFI1B MSH2 BBC3 BUB1 ESR1 ACVR1 NCOR2 MGA HIF1A SETBP1 PDGFRA TINF2 PTCH2 ZBTB20 NOP10 ERBB4 SPRED1 CCND1 SLC45A2 PRKAR1A DAXX SDHAF2 CREBBP CDKN2C CDKN2B NSD1 ATR KIT PPM1D GLI1 RET NRAS SMARCA4 LMO1 FAH AKT2 DDX3X BCOR ACVR1B IDH1 ATRX CEBPA TGFB1 PIK3R1 GNAS RPL11 RPL5 BCLAF1 BAP1 KDM6A FANCI EED ALK GNAQ TMEM127 PALB2 MITF RPL15 MTAP BRAF ERBB2 SHOC2 SMAD2 FGFR4 KDM4C FGFR2 NFKBIA RPS10 FGFR1 CDKN2A CD274 NF2 ERCC3 PRF1 MAP2K1 TERT RPS19 WT1 MAD2L2 NOTCH2 AXIN1 POLE SH2B3 GLI2 WRN MAPK1 AR ARID1B TCF4 MYC CDKN1A CDH1 SMARCE1 DNMT3A GLI3 CDK12 MLH1 BMPR1A IGF1R SMARCA2 HDAC9 RHOA GPC3 MET CHEK2 CIC BLM SETD2 CCND3 PDGFRB H3C2 AKT3 WRAP53 TYRP1 PAX5 POT1 SMARCC1 SUZ12 ANKRD26 MAP2K4 FANCA CHD5 BRCA1 EPCAM IKZF1 RECQL4 MRE11 POLD1 MUTYH RPTOR ARID5B MEN1 ARID2 TAF1 KMT2C TSC2 RICTOR HDAC1 FANCE BUB1B PHOX2B CTNNB1 CHEK1 ETV6 CDC73 KMT2D NTRK3 RTEL1 RUNX1 UBE2T LIN28B EXO1 LZTR1 FAT1 FANCL EZH2 XPA GALNT12 EXT1 SDHA RIT1 ERCC2 FH GPC4 CCNE1 FANCM RPS26 PREX2 FLCN LIN28A NSUN2 SUFU ATM KRAS RPL35A DIS3L2 VHL STK11 ERCC1 RPS24 NTRK2 DROSHA HRAS DDB2 DICER1 FANCF EP300 CDKN1C MTOR CDKN1B CTC1 KIF1B G6PC1 APC NF1 SDHB SOS2 GATA2 PTPN11 AXIN2 KDR SDHD MDM4 NKX2-1 STAG2 BARD1 CTR9 MSH3 PBRM1 SDHC RAF1 TPMT OTX2 NHP2 CDK8 GALNT14 XPC MPL RBM8A RAD51C CYP17A1 CCND2 NFIX PMS2
